Paper: PMC3704226
Source: Rummagene, which extracts columns of genes from supplementary tables. Genes are given as human symbols even where the study used another organism, and not in the table's order.

Column: v1.xml-TABLE_1-Gene
Genes (12): AZU1 B2M BPI CAMP DEFA1 DEFA3 LTF LYZ MPO PGLYRP1 S100A7 SLPI

Column: v1.xml-Table_2-GENE
Genes (22): ADM B2M BPIFA2 CALCA CAMP CST1 CST2 CST3 CST4 DEFA1 DEFB1 DEFB103A DEFB4A FN1 LTF LYZ MUC7 NPY S100A8 SLPI TF VIP
